Paper: PMC5471271
Source: Rummagene, which extracts columns of genes from supplementary tables. Genes are given as human symbols even where the study used another organism, and not in the table's order.

Column: 41598_2017_Article_3811.nxml--symbol
Caption: SYBR green PCR master mix kits (Applied Biosystems) with PCR primers listed in Table **2**  Real-time qPCR primers used in this studyCDH12GRM3PDE1CPDE4BPDE5APDE8BS100A4SSX1GAPDH
Genes (17): NPIPA5, FCGR1A, DMBT1, PLA2G2E, ZNF705D, ANKRD20A1, NUTM2D, CTAGE4, PLCB2, LRRC37A2, SPATA31A6, BHMT2, USH2A, TAF4, RASIP1, GRM3, LOC102724197

Column: 41598_2017_Article_3811.nxml--target
Caption: SYBR green PCR master mix kits (Applied Biosystems) with PCR primers listed in Table **2**  Real-time qPCR primers used in this studyCDH12GRM3PDE1CPDE4BPDE5APDE8BS100A4SSX1GAPDH
Genes (9): SSX1, S100A4, PDE1C, CDH12, GAPDH, GRM3, PDE4B, PDE8B, PDE5A
